Paper: PMC13616348
Gene lists read by software from the paper's tables and supplementary files (Rummagene). Names were converted to human gene symbols, whatever the organism studied; row order is not kept.

Column: ADVS-9999-e77956-s001.docx-1-
Genes (5): APEX1, MUTYH, SMUG1, TDG, UNG

Column: ADVS-9999-e77956-s001.docx-2-Protein
Genes (74): AAK1, ABL1, AKT3, AURKA, AURKB, BMP2K, BMPR2, BMX, BRAF, CAMK1G, CAMK2D, CAMK4, CAMKK2, CASK, CDC42BPA, CDK16, CDK2, CDKL1, CHEK2, CLK1, CLK3, CSNK1D, CSNK2A1, CSNK2A2, DAPK1, DCLK1, DYRK2, EPHA2, EPHA5, EPHA7, EPHB3, FES, FGFR1, FGFR2, GAK, GRK5, GSK3B, HASPIN, MAP2K1, MAP2K4, MAP2K6, MAP2K7, MAP3K5, MAPK1, MAPK10, MAPK13, MAPK14, MAPK8, MAPK9, MARK3, MARK4, MELK, MERTK, NEK1, NEK2, NEK7, OSR1, PAK1, PAK4, PIM1, PIM3, PLK4, RIOK1, RPS6KA1, SRC, SRPK1, STK10, STK17A, STK24, STK3, STK38L, STK39, STK4, TAF1
